Paper: PMC12495291
Gene lists read by software from the paper's tables and supplementary files (Rummagene). Names were converted to human gene symbols, whatever the organism studied; row order is not kept.

Column: mmc2.docx-0-Gene_Name
Genes (11): GSK3B WNT7A NANOG MYC CD44 FZD6 WNT4 SOX2 POU5F1 LRP6 FZD4
